Source: Rummagene, which extracts columns of genes from supplementary tables. Genes are given as human symbols even where the study used another organism, and not in the table's order.

Genes (19): ANK2, BICRA, DOCK3, FAR1, DDX39B, ITSN1, SACS, PPP2R1A, LRRC7, IGF1R, UBE3A, CNGB3, IGHMBP2, UBA2, ATP5F1A, RAB5C, DYNC2H1, ACTG2, MBTPS1
Column: v1.xml-Table_3-Gene

Paper: PMC13786855
